Source: Rummagene, which extracts columns of genes from supplementary tables. Genes are given as human symbols even where the study used another organism, and not in the table's order.

Genes (87): KDM6B PHOSPHO1 NACA RNF122 TREML2 ARPP19 NFAM1 PROK2 ECE1 ELL CHD4 RPL34 SEC14L1 BCL6 RPS12 RFX2 NUAK2 HBA1 RPS15A KLRG1 PLK3 RPS2 GZMK MBOAT2 STRADB MMP25 ADARB2 CYP4F3 CSF3R RPS17 PLAUR PACSIN2 RPS3A FOS LIMK2 GLA CD8A CCNJL SLC16A3 RNF10 SH3TC2 MED25 PDLIM7 STX3 CIAO2A FBXL13 CA4 GMPR LGALS3 TRIM58 DHX34 ATG2A XPO6 PFKFB3 PLIN5 CD8B RAB11FIP1 ICAM1 CD82 SNCA SLC25A37 SLC19A1 ACSL1 HBA2 DYSF DENND3 SLC11A1 AMPD2 LMTK1 ITGAX MBOAT7 DDIT3 RPL23 LILRB3 UBN1 ADGRG3 H4C12 TMEM140 ANXA3 MPP1 EEF1A1 PHACTR1 TLE3 CD3D SBNO2 ALOX5 HLA-DPA1
Column: Table_1.docx-3-Unnamed_0
Caption: frail group exhibited a statistical decrease compared to those in the pre-frail group ( **Supplementary Table 1**)  Click here for additional data file

Paper: PMC10560881
